Paper: PMC11355237
Gene lists read by software from the paper's tables and supplementary files (Rummagene). Names were converted to human gene symbols, whatever the organism studied; row order is not kept.

Column: jcm-13-04706.nxml-Table_1-Genes_Affected
Genes (7): APC, ATM, CDKN2A, CFTR, PRSS1, STK11, TP53
